Paper: PMC5093761
Source: Rummagene, which extracts columns of genes from supplementary tables. Genes are given as human symbols even where the study used another organism, and not in the table's order.

Column: srep36283-s3.xls-1104PC-Unnamed_5; srep36283-s3.xls-1104PC-Unnamed_6
Caption: Supplementary Table S2
Genes (8): F7, F10, ATP5PF, F8, F3, F2, F5, F9
